Source: Rummagene, which extracts columns of genes from supplementary tables. Genes are given as human symbols even where the study used another organism, and not in the table's order.

Genes (6): MMP9 SPP1 IBSP DSPP MMP2 MMP3
Column: oncotarget-03-286.nxml--SIBLING
Caption: and OPN were significantly associated with the presence of MMP-9 (p-value: DSPP=0.044; OPN=0.011; Table **8**)  SIBLINGS and Other MMPs vs MMP9 StatusBSPAbsentPresentDSPPOPNMMP2MMP3

Genes (5): MMP3 SPP1 DSPP MMP2 IBSP
Column: oncotarget-03-286.nxml--Variable
Caption: and OPN were significantly associated with the presence of MMP-9 (p-value: DSPP=0.044; OPN=0.011; Table **8**)  SIBLINGS and Other MMPs vs MMP9 StatusBSPAbsentPresentDSPPOPNMMP2MMP3

Paper: PMC3359885
